Gene lists read by software from the paper's tables and supplementary files (Rummagene). Names were converted to human gene symbols, whatever the organism studied; row order is not kept.

Genes (5): ENTPD1, FOXP3, IL6, CASP8, LY96
Column: Table_1.docx-0-Gene
Caption: LASSO regression analysis after validation ( Figure 5B ), which were sorted out in **Supplementary Table 1**  Genes and corresponding coefficients in ICD-related risk signature  Click here for additional data file

Paper: PMC9709208
